Source: Rummagene, which extracts columns of genes from supplementary tables. Genes are given as human symbols even where the study used another organism, and not in the table's order.

Genes (7): CDKN3, CDT1, DLGAP5, GAPDH, RPA1, SORBS2, SPARCL1
Column: 41389_2021_365_MOESM11_ESM.xlsx-Sheet1-Unnamed_1
Caption: based on gene-specific non-homologous DNA sequences. The primer sequences are described in Supplementary Table **S5**  Table S5

Genes (336): ABCC5, ABR, ACTN4, ADA, ADRM1, AKAP12, AKT1, AKT1S1, AKT2, ALDOA, ANO1, AP2M1, APLP1, APOD, AREG, ARG1, ARHGAP5, ARHGEF7, ARID4A, ASF1A, ATF5, ATP4A, AURKA, BAX, BCAM, BCL2L1, BCL3, BIRC3, BLCAP, BMP2, BOLA2, BRCA2, BTBD3, C3AR1, CAB39L, CAP2, CCDC106, CCN2, CCN5, CCNA1, CCND1, CCND2, CCNE1, CCNK, CD37, CD38, CD69, CD80, CDADC1, CDC25B, CDCA3, CDKN1B, CDKN3, CEBPA, CEP250, CEP57, CFL1, CGRRF1, CHST2, CITED2, CKM, CLEC4A, CLNS1A, CLSTN3, CNBP, COL4A1, COL4A2, COX17, CP, CPAP, CSE1L, CTSF, CTTN, CUL4A, CYTH2, DCTPP1, DEK, DIAPH3, DLG1, DLGAP5, DLL1, DNM1L, DTX2, DYNC1H1, E2F1, E2F3, ECT2, EDN1, EED, EFEMP2, EGLN2, EIF2S1, EIF2S2, EMP1, EMP3, ENO2, EPB41L2, ERCC1, ERCC2, ERCC5, ERH, ETV5, EXOSC8, EZR, F13A1, FAM162A, FARP1, FBL, FBLN5, FBXO5, FERMT2, FGD4, FGF6, FGF9, FOS, FOXN3, FSTL1, FTL, GAPDH, GAPDHS, GCH1, GCNT2, GINS1, GJA1, GPI, GPR19, GPX2, GSK3B, GTF2H5, GYS1, H2AJ, HCLS1, HDDC2, HES1, HIF1A, IFNGR1, IGF2R, IRAG2, IRS2, ITGAV, ITGB5, ITGBL1, ITPA, ITPR2, JAG1, JAG2, KATNA1, KCNN4, KIF22, KIF3B, KLC1, KLHL24, KLK7, KLK8, KPTN, LAMA2, LATS1, LCP1, LDHB, LGALS3, LGALS7, LIG1, LRRC15, LXN, LYPD3, MAFB, MALL, MAML2, MAP3K11, MAP4K1, MAP7, MAPRE1, MARK4, MCM2, MFAP5, MGP, MGST1, MMP1, MMP10, MMP3, MMP9, MNAT1, MYBL2, MYL9, MYLK, NCAPD2, NCBP2, NCK1, NDUFB4, NEDD9, NFKBIB, NID2, NOP56, NOTCH2, NPHS1, NRIP2, NTF3, NUDT15, NUMA1, NUP153, OXT, PAK4, PCK1, PCNA, PCOLCE2, PDS5B, PEG3, PERP, PFN2, PGF, PHB2, PLAUR, PLCG1, PLEK2, PLEKHG2, PLOD2, PMEPA1, PMS2, POLD1, POLD3, POLD4, POLQ, POLR1D, POLR2H, POLR2I, POM121, POSTN, PPP1CA, PPP1R15A, PREX1, PRNP, PROCR, PRP4K, PRPF31, PSEN1, PSENEN, PSMA7, PSMC4, PSMC6, PSMD8, PTGES3, PTHLH, PTX3, PVR, RAD51AP1, RAD52, RAD9A, RAE1, RANBP9, RAP2B, RASA2, RB1, RBL1, RBM14, RBM4, RELA, RFC3, RFC4, RIPK1, RPL18, RPS12, RPS3, RPS5, RPS6KA5, RUVBL2, RYR1, SCN1B, SDC4, SEC61A1, SERPINA10, SERPINA3, SERPINH1, SERTAD3, SGCG, SGK1, SHOX2, SIAH2, SKIL, SLC2A3, SLC7A1, SLPI, SMC4, SNAP25, SNRPA, SNRPB, SNRPB2, SNRPD2, SOD2, SPHK2, SPRY2, SPTBN2, SRSF6, SRXN1, ST6GAL1, STAG1, STAU1, STK38L, SULT2B1, SUPT5H, TAOK2, TCL1A, TCP1, TFDP1, TGFB1, TGFB3, TGM2, THBS2, TIPARP, TM4SF1, TM7SF3, TNFAIP3, TNFRSF1A, TNFSF10, TNNI3, TOP1, TP63, TPD52L1, TPI1, TPX2, TRA2B, TRIB3, TSC22D1, TUBGCP3, TUFM, UBA2, UBE2C, UBE2S, UBR7, UMPS, USH1C, USP12, YWHAB, ZFP36, ZFP36L1, ZMAT3, ZNF639
Column: 41389_2021_365_MOESM9_ESM.xlsx-Table_S2-Unnamed_1
Caption: the G2/M checkpoint, epithelial-mesenchymal transition, PI3K/AKT/mTOR signaling, and apoptosis (Fig. 4C, and Supplementary Table **S3**)  Table S3

Genes (155): ABCE1, ABI3BP, ACACA, ADAM17, AMD1, ANXA10, APP, AREG, ARHGAP10, ARHGEF3, ARPP21, ATG4B, BCL2, BHLHE40, BMPR1B, CALML5, CAMK1D, CASP3, CASP6, CASP8AP2, CBR4, CCNA2, CCR8, CDC25A, CDC27, CDH2, CENPE, CEP192, CIDEA, CLPS, COL12A1, COL6A3, COL7A1, CPE, CREBBP, CTNNB1, DAPP1, DCBLD2, DCC, DOCK2, DRAM1, DTNA, DTYMK, EGF, EIF4E, EPB41L3, EXOSC7, EXT1, FBLN2, FGD6, FGF2, FLNB, FOXO3, GADD45G, GAMT, GBE1, GNL3, GPC1, GPX1, GPX4, GRID2, GSN, GUCY1A1, H2AZ1, H2AZ2, HDAC11, HDAC2, HDLBP, HMGB2, HSPA4L, HTR1B, IL15, IMPDH2, ITIH3, KIF15, KLF6, LAMA1, LAMA3, LEF1, MAD2L1, MAP3K7, MAPK10, MARCKS, MBP, MYD88, NCK1, NDC80, NEDD4L, NET1, NT5E, OXSR1, OXTR, PALLD, PDCD1, PDLIM5, PFKFB3, PFKP, PITX2, PKD2, PLA2G12A, PLK4, PMAIP1, PNRC1, PPP4R2, PRDM1, PRIM2, PRKAR2A, RABGAP1L, RAF1, RALBP1, RPL14, RPL34, RRAGD, RRP9, SAP30, SATB1, SBNO2, SCN10A, SEMA3B, SERPINB2, SIDT1, SLC38A3, SLC6A6, SLC7A11, SMAD2, SMAD7, SMARCC1, SNAP91, SORBS2, SPARCL1, SPP1, SS18, STK25, SYNCRIP, TAGLN, TFRC, THRB, TMEM158, TMEM45A, TPBG, TRAIP, TTK, TXNL4A, TYMS, UBE2D3, UBE2E1, UBE2L3, UPK3B, VEGFC, VHL, WASF1, WNT5A, WNT7A, YWHAQ, ZNF292
Column: 41389_2021_365_MOESM9_ESM.xlsx-Table_S2-Unnamed_20
Caption: the G2/M checkpoint, epithelial-mesenchymal transition, PI3K/AKT/mTOR signaling, and apoptosis (Fig. 4C, and Supplementary Table **S3**)  Table S3

Genes (55): AADAT, ABCE1, ABCG2, ABHD18, ACSL1, ADAD1, ADAM29, ADH1A, ADH1B, ADH1C, ADH4, ADH5, ADH6, ADH7, AFF1, AGA, AIMP1, ALPK1, ANAPC10, ANK2, ANKRD37, ANKRD50, ANXA10, ANXA5, AP1AR, APELA, ARFIP1, ARHGAP10, ARHGAP24, ARHGEF38, ARLN, ARSJ, ASB5, ASIC5, ATOH1, BANK1, BBS12, BBS7, BDH2, BMPR1B, C4orf17, C4orf33, C4orf36, C4orf46, C4orf51, CAMK2D, CASP3, CASP6, CBR4, CCDC110, CCNA2, CCSER1, CDKN2AIP, CFAP96, SPMIP2
Column: 41389_2021_365_MOESM10_ESM.xlsx-Sheet1-Table_S4_Genes_of_DNA_copy_number_gain_or_loss_on_Chromesome_4_and_14_by_NKX6_3_depletion
Caption: and SPACL1 in chromosome 4, showed loss or deletion (Fig. 4D and Supplementary Table **S4**)  Table S4

Genes (51): CDS1, CENPE, CENPU, CEP44, CFAP97, CFI, CISD2, CLCN3, CLDN22, CLDN24, CLGN, COL25A1, CPE, CTSO, CXXC4, CYP2U1, CYP4V2, DAPP1, DCHS2, DCLK2, DCTD, DDIT4L, DDX60, DDX60L, DKK2, DMP1, DNAJB14, DSPP, EDNRA, EGF, EIF4E, ELF2, ELMOD2, ELOVL6, EMCN, ENPEP, ENPP6, ETFDH, ETNPPL, EXOSC9, F11, FABP2, FAM13A, FAM149A, FAM241A, FAT1, FAT4, FBXO8, FBXW7, FHIP1A, GASK1B
Column: 41389_2021_365_MOESM10_ESM.xlsx-Sheet1-Unnamed_1
Caption: and SPACL1 in chromosome 4, showed loss or deletion (Fig. 4D and Supplementary Table **S4**)  Table S4

Genes (51): FGA, FGB, FGF2, FGG, FHDC1, FNIP2, FREM3, FRG1, FRG2, FSTL5, GAB1, GALNT7, GALNTL6, GAR1, GATB, GIMD1, GK3, GLRA3, GLRB, GPM6A, GPRIN3, GRIA2, GRID2, GSTCD, GUCY1A1, GUCY1B1, GYPA, GYPB, GYPE, H2AZ1, HADH, HAND2, HELT, HERC3, HERC5, HERC6, HHIP, HMGB2, HPF1, HPGD, HPGDS, HSD17B11, HSD17B13, HSPA4L, IBSP, IL15, IL2, IL21, ING2, INPP4B, INTS12
Column: 41389_2021_365_MOESM10_ESM.xlsx-Sheet1-Unnamed_2
Caption: and SPACL1 in chromosome 4, showed loss or deletion (Fig. 4D and Supplementary Table **S4**)  Table S4

Genes (58): LRIT3, LRP2BP, LSM6, MAB21L2, MAD2L1, MAML3, MANBA, MAP9, MAPK10, MCUB, MEPE, METAP1, METTL14, MFAP3L, MFSD8, MGARP, MGAT4D, MGST2, MMAA, MMRN1, MND1, MSMO1, MTNR1A, MTTP, MYOZ2, NAA15, NAF1, NAP1L5, NDNF, NDST3, NDST4, NDUFC1, NEIL3, NEK1, NEUROG2, NFKB1, NKX6-1, NOCT, NPNT, NPY1R, NPY2R, NPY5R, NR3C2, NUDT6, NUDT9, OSTC, OTUD4, PABPC4L, PALLD, PAPSS1, PCDH10, PCDH18, PDE5A, PDGFC, PDHA2, PDLIM3, PDLIM5, PGRMC2
Column: 41389_2021_365_MOESM10_ESM.xlsx-Sheet1-Unnamed_4
Caption: and SPACL1 in chromosome 4, showed loss or deletion (Fig. 4D and Supplementary Table **S4**)  Table S4

Genes (52): PIGY, PITX2, PKD2, PLA2G12A, PLK4, PLRG1, POU4F2, PPA2, PPID, PPM1K, PPP3CA, PRDM5, PRIMPOL, PRMT9, PRSS12, PRSS48, PTPN13, PYURF, QRFPR, RAB33B, RAP1GDS1, RAPGEF2, RBM46, REELD1, RNF150, RNF175, RPL34, RPS3A, RRH, RWDD4, RXFP1, SAP30, SCLT1, SCOC, SCRG1, SEC24B, SEC24D, SETD7, SFRP2, SGMS2, SH3D19, SH3RF1, SLC10A6, SLC10A7, SLC25A31, SLC25A4, SLC39A8, SLC7A11, SLC9B1, SLC9B2, SMAD1, SMARCA5
Column: 41389_2021_365_MOESM10_ESM.xlsx-Sheet1-Unnamed_5
Caption: and SPACL1 in chromosome 4, showed loss or deletion (Fig. 4D and Supplementary Table **S4**)  Table S4

Genes (48): AFG2A, SMARCAD1, SMIM31, SMIM43, SNCA, SNX25, SORBS2, SPARCL1, SPATA4, SPCS3, SPOCK3, SPP1, SPRY1, STOX2, STPG2, SYNPO2, TACR3, TBC1D9, TBCK, TDO2, TENM3, TET2, TIFA, TIGD2, TIGD4, TKTL2, TLL1, TLR2, TLR3, TMA16, TMEM131L, TMEM144, TMEM154, TMEM184C, TMEM192, TNIP3, TRAM1L1, TRAPPC11, TRIM2, TRIM60, TRIM61, TRIML1, TRIML2, TRMT10A, TRPC3, TSPAN5, TTC29, UBE2D3
Column: 41389_2021_365_MOESM10_ESM.xlsx-Sheet1-Unnamed_6
Caption: and SPACL1 in chromosome 4, showed loss or deletion (Fig. 4D and Supplementary Table **S4**)  Table S4

Genes (14): NOAZFP, UCP1, UFSP2, UGT8, UNC5C, USP38, USP53, VEGFC, WDFY3, WDR17, WWC2, ZFP42, ZGRF1, ZNF827
Column: 41389_2021_365_MOESM10_ESM.xlsx-Sheet1-Unnamed_7
Caption: and SPACL1 in chromosome 4, showed loss or deletion (Fig. 4D and Supplementary Table **S4**)  Table S4

Genes (55): ABCD4, ACTR10, ADAM20, ADAM21, ADCK1, AHSA1, AK7, AKAP5, ALKBH1, ANGEL1, AP5M1, AREL1, ARID4A, ARMH4, ASB2, ASPG, ATG14, ATG2B, ATP6V1D, ATXN3, BATF, BCL11B, BDKRB1, BDKRB2, BEGAIN, BMP4, BTBD7, C14orf132, C14orf180, C14orf39, CALM1, CATSPERB, CCDC175, CCDC197, CCDC198, CCDC85C, CCDC88C, CCNK, CDC42BPB, CDKN3, CEP128, CEP170B, CGRRF1, CHGA, CHURC1-FNTB, CIPC, CLMN, CNIH1, COX16, COX8C, CPSF2, CYP46A1, DAAM1, DACT1, DCAF4
Column: 41389_2021_365_MOESM10_ESM.xlsx-Sheet1-Unnamed_8
Caption: and SPACL1 in chromosome 4, showed loss or deletion (Fig. 4D and Supplementary Table **S4**)  Table S4

Genes (50): DCAF5, DDHD1, DDX24, DEGS2, DGLUCY, DHRS7, DICER1, DIO2, DIO3, DLGAP5, DLK1, DLST, DNAL1, DPF3, DYNC1H1, EFCAB11, EIF2S1, EML5, ERO1A, ESR2, ESRRB, EVL, EXOC5, FAM181A, FBLN5, FBXO34, FERMT2, FLRT2, FNTB, FOXN3, FUT8, GALC, GALNT16, GARIN2, GLRX5, GNPNAT1, GOLGA5, GON7, GPATCH2L, GPHB5, GPHN, GPR135, GPR137C, GPR65, GPR68, GSC, GSKIP, GSTZ1, GTF2A1, MIDEAS
Column: 41389_2021_365_MOESM10_ESM.xlsx-Sheet1-Unnamed_9
Caption: and SPACL1 in chromosome 4, showed loss or deletion (Fig. 4D and Supplementary Table **S4**)  Table S4

Genes (35): HHIPL1, HIF1A, HSPA2, IFI27, IFI27L1, IFI27L2, IFT43, IRF2BPL, ISM2, ITPK1, JAG2, JDP2, JKAMP, KCNH5, KCNK10, KCNK13, KIAA0586, KIF26A, KTN1, L3HYPDH, LGALS3, LGMN, LRRC74A, LRRC9, LTBP2, MAP3K9, MAX, MED6, MNAT1, MOAP1, MTA1, MTHFD1, NAA30, NDUFB1, PALS1
Column: 41389_2021_365_MOESM10_ESM.xlsx-Sheet1-Unnamed_10
Caption: and SPACL1 in chromosome 4, showed loss or deletion (Fig. 4D and Supplementary Table **S4**)  Table S4

Genes (55): NEK9, NGB, NOXRED1, NRDE2, NRXN3, NUDT14, OTUB2, OTX2, PACS2, PAPLN, PAPOLA, PCNX1, PCNX4, PELI2, PGF, PLEK2, PLEKHD1, PLEKHG3, PNMA1, POMT2, PPM1A, PPP1R36, PPP2R5C, PPP2R5E, PPP4R3A, PPP4R4, PRIMA1, PRKCH, PSMA3, PSMC1, PSMC6, PTPN21, RAD51B, RGS6, RHOJ, RIN3, RPS6KA5, RPS6KL1, RTL1, RTN1, SAMD15, SAMD4A, SEL1L, SERPINA1, SERPINA10, SERPINA11, SERPINA12, SERPINA2, SERPINA3, SERPINA4, SERPINA5, SERPINA6, SERPINA9, SETD3, SGPP1
Column: 41389_2021_365_MOESM10_ESM.xlsx-Sheet1-Unnamed_11
Caption: and SPACL1 in chromosome 4, showed loss or deletion (Fig. 4D and Supplementary Table **S4**)  Table S4

Genes (51): CDC50B, LYSET, SIPA1L1, SIX1, SIX4, SIX6, SLC24A4, SLC25A29, SLC25A47, SLC35F4, SLC38A6, SLC39A9, SLC8A3, SMOC1, SNAPC1, SNW1, SPATA7, SPTB, SPTLC2, STON2, STYX, SYNE2, SYNE3, SYNJ2BP, SYNJ2BP-COX16, SYT16, TC2N, TCL1A, TCL1B, TDP1, TDRD9, TEX22, TGFB3, TIMM9, TMED10, TMED8, TMEM179, TMEM229B, TMEM260, TMEM63C, TNFAIP2, TOMM20L, TRIP11, TRMT5, TSHR, TTC7B, TTC8, TTC9, TTLL5, TUNAR, TXNDC16
Column: 41389_2021_365_MOESM10_ESM.xlsx-Sheet1-Unnamed_12
Caption: and SPACL1 in chromosome 4, showed loss or deletion (Fig. 4D and Supplementary Table **S4**)  Table S4

Genes (14): UBR7, UNC79, VASH1, VIPAS39, VRK1, WARS1, WDR25, WDR89, YY1, ZBTB1, ZBTB25, ZC3H14, ZDHHC22, ZFYVE1
Column: 41389_2021_365_MOESM10_ESM.xlsx-Sheet1-Unnamed_13
Caption: and SPACL1 in chromosome 4, showed loss or deletion (Fig. 4D and Supplementary Table **S4**)  Table S4

Paper: PMC8664813
